Paper: PMC4083458
Gene lists read by software from the paper's tables and supplementary files (Rummagene). Names were converted to human gene symbols, whatever the organism studied; row order is not kept.

Column: v1.xml-Table_3-closest_gene
Genes (19): ADAMTS14, CACNA1C, CEP152, CPQ, EBF3, EGFLAM, FBXO15, FGF12, L3MBTL4, NAALADL2, NPS, PLLP, SATB2, SLC2A13, SORCS3, STK32A, TMC5, TUSC1, WWOX

Column: v1.xml-Table_6-Gene
Genes (26): ARL2BP, CIB1, CLNS1A, CPNE2, CRAT, FLT3, GDPGP1, GPR68, IER5L, LRRK2, LRRN2, METTL17, METTL21C, NGRN, PLA2G15, PNMA2, PSME3IP1, RSF1, SEC23A, SLC2A13, SLC39A2, TM4SF20, TRAPPC6B, TTLL13, YBX3, ZNF695
